Paper: PMC11462625
Gene lists read by software from the paper's tables and supplementary files (Rummagene). Names were converted to human gene symbols, whatever the organism studied; row order is not kept.

Column: fnut-11-1424112.nxml-Table_6-Diet_group; fnut-11-1424112.nxml-Table_7A-Groups; fnut-11-1424112.nxml-Table_7B-Groups
Genes (5): BAG6, C6orf47, CLIC1, GPANK1, PRB3
